Paper: PMC11558115 (part 4 of 5)
Gene lists read by software from the paper's tables and supplementary files (Rummagene). Names were converted to human gene symbols, whatever the organism studied; row order is not kept.

Column: ADVS-11-2407221-s003.xlsx-Trophoblast_subclusters-Unnamed_6
Genes (2474): CORO6 CITED2 PEPD ARFIP2 EXOSC5 E2F4 VAMP8 DHX36 WFS1 MAOA HIGD1A CPNE3 IP6K2 MDFI SERINC1 CD68 NET1 LGR4 HINT2 GTF2H5 ARHGEF35 PTEN PDPK1 TXNL1 CRELD2 GTPBP4 STARD10 APOC1 EIF4EBP1 HLA-G SOX4 EPHB4 BZW2 PDE4DIP SLC39A8 STARD3NL ACTG1 SRP68 CST6 KMT5C CLDN6 GCH1 PYURF PTP4A2 KLHDC2 EVA1A YAP1 CCDC14 PLAAT3 MZT2A UCK1 NDUFS6 CNPY3 SCAMP2 CENPU CDYL TRIM44 SESTD1 DDX60L HSPG2 CBX5 TMEM167A PNKD NIPA2 APMAP QDPR NCBP2AS2 FN1 DIAPH2 GAA PDCD4 FEZ2 TNFAIP8 MRPL37 CUTA RBPMS KDELR3 GPX3 HACL2 SLC31A2 TOMM20 FASN RSRC2 MME CD55 CCDC167 CHID1 ADGRG1 NME4 TCTN3 HNRNPR FOSB CSF1R MIEN1 NEDD9 S100P NTMT1 ARF3 MGAT1 ZFYVE21 NUS1 CALM1 USP10 RPS6KA5 SNRPD1 LIPG SEC31A USP1 ATP6V0E1 RRBP1 UQCR11 SNX7 IARS2 TTC3 LBR FAM110A CHPF VPS26A GLTP MIMS2 AIF1L RAB5B MAP7D2 TOX4 HEXA UPF3A SLC13A4 KIAA0040 PRSS8 SRSF2 CKMT1A LRPAP1 PNPLA2 BCAP29 SESN1 LARGE2 SLC27A2 LRRFIP1 MGST1 TMED5 SLC6A4 MTHFS UBE2F NUCB2 THOP1 TAOK3 ABRACL TIMM10 TEAD1 ERVH48-1 PHYH GSE1 RHEB AKR7A2 PEG3 HSPB8 LYPLAL1 TMEM141 CKLF ADGRE5 CMTM3 HACD4 HTRA1 LRRC47 NDUFB9 MSRB1 ARPC1A PCOLCE2 COQ2 FBLN1 PMPCB TMEM256 IFI27 MBD3 TMEM50A CGA MOCS2 OAZ2 MOB3A PGM1 METAP1 COA4 TFRC MCM4 TM7SF2 TEAD4 PELO MAZ H1-2 OVOL1 CENPF RASL11B SIGLEC6 SMDT1 H2AZ2 LIMS1 CDKN1A CDH1 AP2M1 ACSF2 COMMD7 SCAMP3 NDUFA10 MET MPST VPS36 ATP6AP1 TMED10 EFEMP1 FOXN3 MTA3 UBE2L6 CA2 ATXN7L3B MAD2L2 EIF2S2 CMSS1 ATP1A1 ADAM15 PSMC1 MCAM GORASP2 GRB7 FDFT1 HILPDA MZT2B BPGM IL10RB OSR2 SBNO1 SOAT1 TRIO CSRP2 RAB11A RANGAP1 RAI14 PCBP1 HMOX1 RASA1 B4GALT7 FAM120AOS CPOX PLEKHF2 ATP13A2 PYCR1 NPM3 HEG1 TSEN34 FAM3C UBL4A CCDC34 SEMA4C AHCY KMO EGLN2 CDKN1C LEPROTL1 CHIC2 STXBP3 CDCA3 PDHB IRF2BPL ARL16 PRKAG2 MYH9 ARHGDIA ACTN1 MAP1LC3B B4GAT1 PNRC1 ADAP2 LYAR DDOST HMGA1 NRM SRI TUSC3 C5orf15 CENPK RRM2 LSM8 LAMA5 RALBP1 BRD2 FH TOM1 KDELR2 RPL39L UBE2H SELENOK ANAPC15 PHLDB2 MACF1 VASP RPIA NUSAP1 NAXE RHNO1 OFD1 SH3PXD2B DNAJB9 MTARC1 YWHAH FANCE EIF4A1 RPS17 DNAJB4 RFC2 RBM5 NFYC GPR87 ALG2 FLT4 HSPA1B MIS18A CBX3 SLC39A4 PRKD3 ZBTB38 CHMP2A TLK1 SMC4 IER3 TCF25 WSB1 TRIM33 MRPL23 PPP1R15B NRP2 TMEM43 PCSK1N HYI CLTC ATAD1 RNF26 RBM23 CYCS RAD50 CALCOCO2 EIF2AK1 USP47 HSBP1L1 HACD3 GAMT PHGDH SLC37A4 LSM2 MPP1 ING2 SERPINE2 P4HA2 GAPDH ERGIC1 RFC1 ID2 FLYWCH2 PCBD1 WDR5 FRMD4A FAIM CTSA ATP2B1 AHNAK HSPA1A NDUFAF2 RACGAP1 ARL4A HBZ MAP4 SGCB TMSB10 RNF13 PLBD1 KIFC1 MGLL TLE5 CCNYL1 DNAJC1 FAM184A ASH1L CPNE1 ATF3 VBP1 CACUL1 PIM1 ADAM9 SLC40A1 BUB3 HSPH1 VEZT MMP14 PANX1 JAM3 PTGES3 GADD45G RCC2 CCS COX6C DDRGK1 SLC19A1 GFPT1 GOLM1 RTF2 ZNF703 FBXL5 ARL15 TMUB2 GCHFR PIDD1 NUDT8 SNRNP40 FHL2 ARHGDIB KPNA2 ATMIN BAG6 ATP11A ATP6V1D EGR1 UBAC2 ANKRD50 HADHA CNN3 CIAPIN1 XKR8 SDC1 GM2A SDF4 NREP DDX5 TES LRRC1 LGALS1 SLC3A2 GRB2 ERVW-1 SRSF10 PDIA4 EXOSC8 TUBB2A ATP5IF1 TXN CEBPA SMS GPR137 ANKH ABHD5 PARP1 ISG20 WASF2 SLC44A2 FABP5 RSU1 B3GNT7 ADA INTS6 KAT5 TANK SERPINF1 PARP2 EGLN3 KLF4 ANP32A BEX2 ATAD5 YPEL3 HTRA4 CSF2RB INSIG1 GATA3 NDUFA6 SLC16A3 ASPM RAB8B CSNK1D CYB561A3 DSEL PIM3 FADD RAB21 TIAM1 ACTL6A EML2 CFLAR CNN2 ITPRID2 CLEC11A GALNT1 SERBP1 NDUFB1 TPM3 RBM42 DEPP1 CCR7 RNASET2 DEGS1 TACSTD2 VAMP2 HPGD PIK3C2A GTF2B SH2B2 PLEKHF1 ADAR METTL21A SPARC NOTUM FADS3 STMN1 SIDT2 GLG1 TMBIM6 SSBP3 C1orf21 CST3 RBMX PRRC2C UBE2S GTF2H2 CDK1 PSAT1 GBP2 COQ10B L1TD1 ASL NDUFB5 RAB1A MCM6 NECTIN4 FBLIM1 HNRNPD HSP90AA1 UBB MYBL2 MYO1C C6orf62 ARHGAP24 GPC4 SLU7 MAEA SMC2 MT1F DAZAP1 TM9SF3 DBI EEF1E1 PPA1 GDPD3 AKIRIN2 MSH6 EXTL3 DNAJC3 LY6K GALNT6 MAPK13 RAD21 MIDN CHD1 BEX4 PLIN2 ARPC4 ANXA2 PIK3CB LAPTM4A LMBR1L MZT1 CAVIN1 CTSZ SPTSSA GRAMD1A AEBP2 LAMC1 FDPS RAB5A CDK4 FKBP1B CYP19A1 RAB7A TNFAIP3 GIPC1 PGF TRAPPC4 PAM BCL2L12 ACO2 GALE NAMPT ANLN LACTB NUDT1 TMBIM1 ALDH1B1 MCL1 DLK1 PBK RARS2 IFNGR2 EXTL2 CAP1 SSRP1 LGALS16 PTN OLR1 SFXN3 TM7SF3 UBE2C LPCAT1 DLX5 ACKR2 NDUFS8 TMED4 OPN3 MED16 GNB1 POLD1 PTDSS1 IQSEC1 PPDPF ETHE1 CORO1B TXNRD2 CTNNBIP1 ATF1 NICOL1 GPR108 PCSK5 RPA1 ADIRF PSMD7 PLK2 PGAP6 ST8SIA4 POLE3 CHST12 ABI1 WWTR1 CD63 PXMP2 DLG5 AURKA YTHDF2 MTIF3 TPX2 CDC42SE2 NFE2L3 SLC35H1 BLOC1S1 BCORL1 CHMP2B TAGLN2 JUNB CPVL TP53I11 POLR3K SERPING1 NSMCE1 CLTB HMGN2 MYDGF TUBB6 PTPN12 ERVV-1 KLF6 CDKN2A FBXW7 MIIP IER5 SLC1A5 CDCA4 COX14 DDX28 FBL TNIP2 CAMK2G ZNF24 ACOT13 LPCAT3 AIFM1 SLC4A2 B3GNT5 RNASEH2B ADI1 SRGAP2C FBN2 HPCAL1 ITGB1 USP3 PRRC1 POR CASTOR1 PTBP3 SLTM SNX2 PHYHD1 SERP1 ATP5F1B SOCS3 GADD45B PLD3 KIF5B PPP1R3B ITIH5 H2AZ1 MYO10 PITPNA SMIM26 LGALS8 DNAJC10 TPM4 CLIP1 HSD17B1 RPP25L TOP1 RTN2 PLSCR1 CHCHD10 ATF6 EIF5 TRUB2 ZNG1A FAM13A THUMPD1 PCSK6 ZWINT DPP7 AFAP1L1 CALU B3GNT3 ACADVL ACTR1B TMEM106C COTL1 NHLRC3 RASSF6 SPAG9 IL1RAP ZNF385A EIF1AX LYPD3 CAPN1 TIMP2 SGK1 ACTN4 GNA12 STAU1 TKT NABP1 MAST4 ENO1 PGP ENAH DBF4 ISG15 XBP1 TPM1 HAPLN3 CDC42EP1 ELF4 WIPF1 SLC50A1 UBA3 AP2A1 FUCA1 EZR AGL PPIF F11R ACSL4 PCNA GNS PTGES HMG20B RBM47 AAK1 ELAC2 HDIP1 ACTR3 MTHFD2 PMAIP1 GPR146 TAF5L EZH2 ACAA1 PEDS1 SMYD2 LRATD1 SURF1 CMIP PRG2 COL21A1 SMYD3 MIS18BP1 CSF2RA RBBP7 COMTD1 CDC50A PDLIM5 ZYX TOLLIP CLDN3 BEX3 RHOD COQ5 BCAM GNPNAT1 ANP32E RALB TTC19 FBN1 TGM2 CSTA HIBCH CYC1 COPS3 BBX PPIC SLC5A6 EMC9 CLU ZFAT CD276 SIGMAR1 GRN SHISA5 DCTN6 SLC25A5 TMEM219 IFRD1 MVP RNF138 SLC67A1 RPL9 PDLIM2 TPBG CISD1 ACADS VAT1 WDR83OS IRF2BP2 USP16 AP1S1 KRT10 HIRIP3 H4C3 YIPF4 TMEM14A PDXK PLAC8 STAT1 PLPP3 ECI1 DMAP1 MYC CYSTM1 SERINC3 NDFIP1 TLE3 UROS RGL2 CLN3 UQCC2 SOWAHD RHOBTB1 KANK1 NRBF2 GGH HAUS1 NR1H2 CCNA2 ETNK1 ACO1 VSIR NCLN GOLGA3 EGLN1 TMEM115 BET1 DFFA CLSPN EIF1AY NAE1 RIOK3 DDIT4 ZFP42 RNF11 IGFBP3 DIO2 TINAGL1 PNCK SAC3D1 SWI5 CCNDBP1 STC2 FLNA MRPS26 ERH NME1 NAPA MAPK3 SNRPG NRP1 PAIP2 NDUFB7 LIMK2 UBAP1 PPP1R11 PSMG1 ADH5 COX8A USP8 ADM GPT2 EDEM2 BATF3 SPG21 GBP1 ECHDC3 ID1 CFL1 SLC25A37 CTBP2 AXIN1 TCIRG1 TRABD2A TERF2IP SLC22A11 ZNF622 FNDC3B YPEL5 SLCO4A1 TMEM91 SPINT1 BMPR2 EBP KRT8 MRPL11 KIF23 FERMT2 IKBIP HSPB1 MT1E SET MOB3B EPSTI1 COPB1 BRI3 CSRNP1 YKT6 IL10RA COPRS BAG1 PGRMC1 GPBP1 GRAMD2A SHKBP1 SLC25A1 YIF1A UROD MRPL49 CTNNAL1 GNAI1 SMIM14 ARID4B TPP1 CMC1 EPN3 CUEDC2 MAGOHB SUMF2 FTL PTK2 GLUD1 RAB4B TSG101 HMGB2 MORC4 DBNL DNAJC9 IGF2 TM9SF2 ECE1 BNIP2 MT1X PSMD11 STX7 S100A10 PSMC4 EMP2 TMEM134 PPIL1 SSR3 NEMF ADAM8 TMEM101 CCT5 SPC25 P4HA1 CROT CHEK1 DOCK8 MRPL10 MRPS25 SRM PRKDC PRKCZ PTS MSX2 VCP IGSF3 DNAJC15 SUCLG1 SLC38A1 SERPINB7 ALDH4A1 MMAB ATP5MC1 F5 TIPIN KRAS MAGED1 PAFAH1B2 LRCH4 SDCBP DNM2 PYCR2 SERTAD3 TMEM263 GMNN COMT RRAS GJA5 PFKFB4 CMTM6 TGIF1 FKBP3 HOOK3 SRRT NTAN1 ANGPTL4 RAB20 NOP16 INSR ECI2 B2M BMP7 GNAS RAB38 EEA1 ECE2 ARHGAP29 EDEM1 SH3GLB2 RHOBTB3 FOXO4 YBX3 GFUS SAE1 PTTG1IP CMTM8 BOLA3 SNX17 DDA1 EIF2B2 FN3KRP LIG1 SHMT2 LMAN1 DDX24 YWHAZ COMMD4 MICAL3 TFDP1 AATF BAZ2A ACBD6 CAPN2 CDC42SE1 CLN6 MSI2 CMAS NINJ1 ING1 UCK2 GSTA3 CSF3R JPT1 SPART PPCS SMTN TNFRSF1A SLC7A5 TMEM150A SHC1 FEN1 DHRS3 MCM2 LHFPL6 MORF4L2 GSKIP RRAGC NCAPH2 TNS3 CADM1 ACAN NAGK EFNA1 CSNK1E CDS1 MPRIP ETFRF1 TSPO GFOD1 SEMA7A SNRNP25 CREB3L2 BST2 GSTA4 DKC1 PKP2 DNPH1 YBX1 NR2C2AP ASAH1 JAK1 DEPDC1 IQGAP1 NDUFA8 ANXA6 PACSIN3 S100A6 PAK2 RCC1 NPC2 HMOX2 SYPL1 XRCC4 MACIR CAPN6 EFHD2 CDK7 PRPF19 TMEM40 ORMDL2 SLC29A2 TEAD3 PDIA5 SMC1A NDFIP2 PNP RAN TENT5A TBK1 OSER1 SLC7A1 NUF2 DAZAP2 RNASEH2A SERTAD4 RMI2 TANC2 POP5 MARCKSL1 APP AZIN1 MAT2B EBI3 CDCA5 FDX1 TAP1 MRTO4 EPB41L3 WBP2 COQ4 PRDX3 BAK1 NSMCE4A MRFAP1 PIGK CREG1 PLK1 DHTKD1 CDC42EP3 CKAP2 RPL38 DDX3X C1QBP GCSH NFATC3 OCEL1 TYMS PRDX2 ACTB GBE1 HEXB CCNQ SUN2 P3H1 GOLGB1 MYO6 HECTD1 NASP TUBG1 ADAMTS1 GPX4 G6PC3 NECTIN2 SLC25A15 LAPTM4B SKIL ENDOG GRHPR SEC23A NF1 SPINT2 RIPK2 TBL1X ADRB1 SEPTIN9 NELFCD CARHSP1 TBX3 MFAP2 HSPA2 LMF2 LVRN TFAP2A DPM1 AFAP1 SPATA9 COPS5 ZSWIM7 RRM1 TMED7 SH3GL1 PEA15 CBLB RAD51C MAGEA8 SNX4 CPPED1 CLN5 SCD IRF6 PAK6 MDM2 CRIM1 FAM78A CYRIA AKTIP VGLL1 IWS1 PPIH CYTH2 GGCT OPTN CTSD LOXL1 WLS EFHD1 ERLEC1 TSC22D3 EGFR PCYT2 ECH1 IDI1 TRAPPC6A MYH10 SH3YL1 CAV2 FAM114A1 TET1 SASH1 ETF1 HNRNPA3 SERPINH1 FOXJ3 FYB1 RYBP SHMT1 PON2 UAP1 FKBP1A SGCE CAVIN3 SIN3B PLEKHG6 EAPP PAPPA2 RPL39 MGST3 GULP1 SMIM10L1 TENM3 HES1 LASP1 LAMA4 ASF1B ALDH7A1 ATG12 P2RX4 SMG9 RHOU YIPF6 MXRA8 VRK1 TUBB4B ADPRS SIAH2 PDLIM1 PPP2CA CEBPB PLCL2 ITM2B ANXA1 SNX27 IFRD2 VWA1 PMPCA GDF15 PTPN1 PDIA6 HINT1 CD9 HOOK2 MPHOSPH6 VPS29 CDT1 AIDA SFRP1 PFN1 NPL VDAC3 ITGB4 TOP2A HLA-B AK1 LRP10 LRRC59 ARRDC1 SH3PXD2A MAD2L1 SYT8 CDC6 TSPAN14 SLC12A9 TBC1D10A NEK6 SIAH1 UBE2Q2 MCUB HERPUD1 CHMP4B CCNB2 DHRS9 COL3A1 CCNE1 CCSAP SAR1B PPP1R10 SH3GLB1 YEATS4 TACC1 FKBP11 EIF4EBP2 PNISR UQCRC2 ECHS1 SLC2A3 CSTF3 DACT2 AVPI1 POC1A ITGAE MB21D2 TIMM8B CTSC PHF20 DAB2 EMD AVEN TACC3 S100A9 ARFGAP3 ENOSF1 VPS37A MEST ASPH MPHOSPH8 HIBADH FAM3B ETS2 DNAJC4 RAB31 ERBB3 DUSP14 RNMT RER1 CLPX COASY BAZ1A TBPL1 ECHDC1 APH1B MMP19 USO1 LMNB1 TRIOBP ST3GAL4 FGFR1 CTSB TMT1A PPARG CSRP1 PXN SKA2 SCARB1 RNASEH2C RTN3 KDELR1 ELF3 RGS16 NIBAN2 MAN2A1 UBASH3B DPP4 GABARAPL1 TMEM123 TDRP MYCN RPS26 SDHAF2 CAV1 TMEM97 TINCR TCEAL8 TMEM45A IDS SSR1 RPL29 RPP30 STX12 PICALM S100A13 ZFAND6 XAGE2 SP100 CDH5 CSTB PLA2G10 BASP1 GRK3 SLC35B4 SERPINB6 PCCB PIGT QPRT ISM2 IL6ST TMEM106B HMCES RAB11FIP4 FSCN1 POLD2 RAD51AP1 CWC25 ARHGAP18 ATP6V0B NUP62 CCN1 LDHB GSTZ1 IL2RB AK5 FSTL3 COL9A3 SBDS UNC93B1 CDC20 TAX1BP1 CMC2 C1GALT1 CKS1B PAPOLA MAFF HPRT1 RRAGA SSR4 TMEM37 GALNT2 ADAM19 SQLE EID1 SRSF5 SPSB3 RANGRF FKBP2 LMNB2 PTP4A1 TNFRSF12A YWHAG RNF213 STX4 ANXA7 MPC1 MYORG LAMP2 CRKL DSC2 MAN1A2 ANXA4 ACAA2 PGAP2 ASCC3 BORCS7 CYB5A LSM4 ENG ARL8B UBALD1 SCYL1 MYOF BNIP3 NCOR2 PMVK TCF7L2 CLDN7 TEX264 ACOT7 STRAP TPD52L1 MFAP5 OSTC UBE2A LSR ACTR2 GLRX RCCD1 SMAGP HSD17B11 SLC38A9 FUCA2 UNG RAP1A AKAP9 LYRM2 TDG RGS2 FNDC3A OS9 FANCI SLC49A4 SACK1D HEY1 COL4A1 KIF21A PKM PPARD VCF1 TOMM34 SMARCB1 KRT18 GTF3A DUSP9 SEC11C PJA2 RPAIN MT1G PTGES2 RPL37 ASPSCR1 SELENOW MIF MCMBP UBAC1 CRYZL1 MICOS10 KDM5B ORC6 ZFP36 ISCU GMPPA COMMD3 CXCR6 SLC52A1 CALD1 PALLD CLDN4 COPS6 SERPINB1 HMGB1 SLC6A8 DAP ACAT2 TPST2 KRT7 NOP56 PRPSAP1 CLDND1 RPS27L SEC62 SYAP1 TUBB RANBP1 MCM3 CBX1 FOSL2 NFKBIA GLB1 NUFIP2 ANKRD13A LGR5 MRPL1 IFNAR2 UFL1 STYX CLIC3 WEE1 PPM1N GLDC SGO1 HDAC5 BCL7B NSRP1 PXDC1 PTMA UGDH ASAP3 DUSP1 CYP11A1 TCAF1 B4GALT3 BNIP3L DIAPH3 HAT1 ADAMTSL4 TAP2 HSPA5 CKAP4 ICA1L PGM3 PPHLN1 GPX8 LCP1 S1PR2 PRCP UBE2J1 PAK1 PIP4P1 ARID5B FSTL1 APEH HCLS1 TUT7 CCNB1IP1 TNFRSF21 SELENOT MT1H SLC1A2 AMMECR1 KIF22 SCOC CLN8 RTL8B CTNNB1 CDC34 BAIAP2 PDHX ZFYVE19 SRD5A3 CANT1 DHRSX MPC2 DNM1L WNT7A EPAS1 MOB4 PSIP1 SEMA4B IGDCC3 ZNF292 CKMT1B MCM5 SYF2 UNC50 CATSPERZ PGK1 COL4A2 SNRPE ARSK ACTR1A CIMAP1B ABCA7 AADAT NUPR1 HSPD1 CPM CALM3 SLBP SURF4 ARHGEF16 DRC8 SLC39A6 RICTOR PISD RBMS1 NAA38 XAGE3 DSC3 NCKAP1 SPRING1 ERP29 BTG1 AKR1B1 NUDT4 UBE2D1 PTGDS PIR SEMA6A SSPN FLOT2 DNMT1 SPTBN1 UGP2 MRPL44 MX1 NUDCD2 ZNF428 NR2F2 MKNK2 CNTNAP2 HDGF MAP3K13 ILF3 CENPW GSTO1 CBR1 SLC2A8 BCAR3 MTMR4 CAT ESRRG CCDC80 CALM2 CRISPLD2 HELLS MTSS2 ECHDC2 GTF2I SH2D3A PBX1 COPS2 TIMP1 ARF4 COQ9 KRT23 GMPR2 MTDH UBXN1 SAT2 TMEM59 LCMT1 FXYD5 SERPINE1 PSMD6 VMA22 VKORC1 CD151 SNAP23 GALK1 ITGA6 PGPEP1 MKI67 H2AC6 HPF1 BTG3 CKS2 TIMCC RAC3 EXOSC9 PYGL HNMT SKIC8 ABCG2 EPS8L1 COXFA4L3 NFAT5 JUND NKTR EML4 PHLDA2 TK1 KRT19 SERTAD1 GREM2 NXF1 RAB25 ATPAF1 UBQLN1 GRHL1 ID3 MMP2 JUN C1orf115 LDHA SCARA3 SLC25A19 TNFSF10 ATF4 HADHB VPS4B TMEM150C CDCA8 HMGB3 POLR2H FOXN2 FMNL2 FAM107B NUCKS1 MYO9B N4BP3 IFITM3 AMD1 MBNL2 COLGALT1 SMPDL3A CENPN PIN4 EIF3G RHOA PROCR SRA1 PLTP ZBTB10 MCRIP2 PUSL1 CEBPZOS SEC11A MRPL4 NRAS LAIR2 GTSF1 DDIT3 SLC9D1 GLO1 GOLGA4 GSDME NCOA3 POLR2D DEDD2 MT2A FAM43A SQSTM1 DEK KCTD12 TYMP YWHAQ INSL4 UTRN CCDC186 MFSD11 DNAJB11 NUDT15 CSH1 CHMP1B SELENOM CORO2A PDCD6IP AAMDC CAST LRRC41 CORO1C AGTRAP DYNC2I2 CDK2 EXOC1 PAXX SNX6 CEMIP2 NLRP2 ZFP36L1 HMMR CDK2AP2 LY6E RAB9A RPA3 SLC25A36 PSAP PAFAH1B1 ERLIN1 SETD3 RAP2B MAP3K8 PHF5A ASNSD1 MRPL46 MTHFD1 CD320 RAP1B BAIAP2L1 DAPK3 PLIN3 ABHD17A CD47 MGAT5 ATF6B CD81 SLC13A3 GNG12 ALDH2 KLF5 HLA-E MCM7 GLUL PAPSS1 SLC43A2 FMR1 PARVA ATP6V1G1 RNF149 ATP6V1C2 INHA TMEM160 PA2G4 MYL6B SMARCA2 SEPTIN10 SH3BGRL3 DUT TUBA1B UQCRB POLR2L PLOD1 QSOX1 UBC RPA2 BTG2 EIF1 UFM1 MBD2 NLRP9 ATP6V1E1 MAPK6 NOG MMP11 IDH1 PKIB SECISBP2 CD59 SERPINB9 NBDY SLC27A6 MFSD12 LGALS3BP FABP7 CEBPD CCNG2 CNPY2 ADIPOR2 BCL2L13 BRD4 IGF2BP1 TGFB1 HSD17B4 ERVMER34-1 AKT1S1 HLA-C SPON2 BHLHE40 THOC3 DGKZ RPS11 MKRN1 TRIP10 ANXA3 FERMT1 S100A4 UPP1 GOLT1B APLP2 CDK6 KLHL5 CASP6 CLK1 IPO5 DDAH2 OXGR1 H1-10 KMT2C SLC10A3 MUC15 SERINC2 P2RY6 SUPT16H LITAF NKAP DDX39A RND3 DSTN ORMDL1 ERBB2 UBL3 MAGED2 RFC3 DNTTIP1 AKIRIN1 HSD3B1 KRTCAP2 UBE2E3 HIF1A PLS3 CUX1 ATP10D SYNGR2 PGD BLCAP C11orf24 MTHFD1L TCOF1 REEP5 H2BC21 CD99 CENPH SP6 CCND3 NME3 MGAT4A ACYP1 ACOX3 EIF4A2 SRP9 MLH1 CYBA SYNE2 CBY1 AGO2 SH3BP5 LRRC32 CCDC85B NRN1 SIRAL2 RPS24 REEP4 SDC4 IL1R2 GCLM TSPAN3 TWF2 RAD51 MAP1LC3A EFNB1 SELENOS H3-3B UNC45A GYS1 CYB5R1 MSRB2 TACC2 CSNK1A1 PPP1R13L EVA1B SPESP1 DLX6 MRPL12 SSH2 TMPO ALAS1 PPP6C BZW1 CALHM2 MRPS31 PHACTR2 RPL22L1 HBP1 ERRFI1 ABHD3 LYN SAT1 LGMN NUDT16L1 KATNBL1 PPP3CA IGSF8 ST3GAL1 ADAM12 PPFIBP2 SCCPDH ARID3A ATP5F1A GTF3C6 APOL6 TSC22D1 PRPSAP2 BKGD C1QTNF6 SEPTIN11 CCNB1 TMEM243 SNX9 ERO1A HNRNPH2 CDC42EP4 SNRPB PKMYT1 LIMCH1 ANKRD12 PDLIM7 TNFAIP2 NTPCR SEC61G FAR2 GINS2 ARCN1 PLEKHB2 GMPS NFU1 SND1 FTH1 NEU1 HSPE1 LRP2 LIMA1 ABCA1 SAR1A SLC4A7 UBE2K PAGE4 ICMT ATP6V1B2 BSDC1 COL27A1 PPIB GATA2 TAPBP TMX1 CD164 TFDP2 NUDT22 GSN CRTC3 CCT6A ATP6V1H BPNT2 PTMS KCNN4 OIP5 ATP6V0A1 GABARAPL2 CDC37 SEC24D ATP6V1F ARL6IP1 CAMTA1 KIF20B OARD1 ACAT1 NSG1 EPS8L2 TCEAL4 COMMD1 SMARCD2 SOD2 SLC2A1 FLOT1 ADISSP UBE2D3 COA1 N4BP2L2 GCM1 ADRM1 RUSC1 NFE2L2 RHOB RDH13 HTATIP2 PLAUR CIRSR ESRRA HMGN3 EIF4G2 DLX4 RBBP6 SLC66A3 UBE2T BACE2 BAG2 TMEM33 SLC26A2 PGRMC2 MYADM ZFX MTMR2 SMC3 PPP1R15A RABAC1 ARRDC3 LSM5 JOSD2 CCDC32 TEX10 RAB2A ASS1 TRAP1 OSTF1 ODF2L VAV3 MND1 VAPA PLOD3 ISYNA1 PVR CREM STX5 CSE1L PLOD2 B4GALT4 NRIP1 SRPK2 LEPROT SLC25A4 KRT17 MED13L KPNA6 AIG1 IFNGR1 GLIPR1 SNAI1 TPD52 PTRHD1 CD46 PTTG1 LRP1 CTSL ITGB3BP TP53RK LAMB1 DEPDC7 MTFR1L TM2D1 DSP IL13RA1 DLGAP4 CERS2 SCP2 CYB5B TNNI2 NUP37 SUGT1 NDC80 TPRKB DNAJB6 NAP1L1 BIRC5 COPA PAICS IER2 TMEM54 DHCR24 ETFA ISOC2 MACROH2A1 MBNL3 COLEC12 KRT14 KPNB1 CIRBP SDF2L1 GRINA MELK GALT CDKN3 KLF10 DHRS7 PPME1 STAT3 PPM1G CACYBP ATP5MG SIVA1 ARLN AURKB TSTD1 H1-0 OSBPL9 HEXIM1 KHSRP C12orf75 PRXL2C MRPS10 ITGB5 ATP6V1B1 MLLT1 TAF6 AASDHPPT CDO1 DCTPP1 DNAJB1 TMEM205 GOLGA2 TIMM17A TIMP3 PPIA RPS9 AP3S1 SLC25A24 SYDE1 PPP4R2 RGS10 PEG10 GMFB IMPA2 MAP7D1 NDUFAF8 NAV1 ELOVL5 IVNS1ABP ASCL2 MYL6 ADAM10 FOS TFPI GALNT11 RBM8A MAGEF1 DHFR NFYB STOM TNKS2 IRF7 LTBP1 GSS NCBP3 CCR1 MYLIP PPP2R5E DENND1A DCAF6 DTYMK GADD45A ZFAND3 CTNNBL1 CHPT1 SECISBP2L AFG3L2 TNPO1 TIMM8A HADH GPC3 NDRG1 COL17A1 HAUS8 VGLL3 SPCS3 IFNAR1 TSPAN4 NRK RFC4 FXYD3 SNX10 SLC19A2 TSPAN13 SNRPA CCDC90B GNL1 CYP2J2 BCAT1 TET3 TCEAL9 DYNLRB1 CALR NR6A1 CYB5D2 ACSS1 PCLAF CHAF1A HS6ST1 IDH3B TWF1 KLHL42 DDR1 IFI6 TMSB4X FBXO8 EFNA4 AK3 TMEM138 GMPPB BGN ZDHHC3 HNRNPAB FLT1 EIF2AK2 RASSF7 TFAM DNAJA2 UBE2B PAFAH1B3 GSTK1 PEX14 CLIC4 ATG9B SGPP1 ENTPD6 PHF11 IFT25 SLC35B1 C12orf57 PRC1 RIMKLB AGPAT2 FLNB FOLR1 TIMMDC1 ATP6V0D1 ATRX GDE1 COBLL1 IL1R1 RFK GPC1 POLR2G SH2D4A CERCAM DDB1 ATP6AP2 PTPRF H2AX TPM2 YIPF1 EHD1 ANAPC4 MYL9 CCDC107 DLD ARG2 PPP1R14B MAP7D3 CPT2 PPP1CB RPS6KA4 GMCL1 GTSE1 CERS5 SNRPF WDR45B NFKBIZ CLDN19 RPL18A SLC19A3 PHLDA3 BLMH ATP6V1C1 RNF10 SELENOP RPL13 ITGA5 SPPL2A SERINC5 PFKP WIPI1 TUBA1C CAPG TMED2 GCN1 CLTA TOMM40 CENPM S100A11 ANP32B PDCL3 PNPLA8 ALDOA DOCK5 AXIN2 SOD3

Column: ADVS-11-2407221-s003.xlsx-SC_subclusters-Unnamed_6
Genes (1241): IFI27L2 SERINC2 MAD2L1 CFD CHMP2A LRPAP1 APLP2 RAN SLC38A9 PSAP MVD DUSP1 SMAGP IGFBP5 LSM2 MIEN1 FLOT2 TACC1 SLC39A13 VSIR PHYH ID2 PSMC4 PTDSS1 ARHGDIA SNRPB SNAI2 MMP23B TMED2 ISM2 CDCA4 CLTA AKAP13 CSRP2 SIRAL2 LIMS1 SAT1 HES4 CENPK NID2 PCNA C1orf21 SPG21 PSMB1 S100A9 PLGRKT ZNF90 PSMA3 NF1 TSPAN6 ARHGDIB S100A11 LSM5 PLP2 ARL6IP6 PTP4A1 S100A10 BLVRA SIAH2 DTYMK DKK1 DDT JUP CXCL14 KLHDC8B UBAC2 UTP18 PLEKHA5 RSPO3 GJA1 GPR183 TRIR EBP SETD3 SLC22A3 EMP3 FKBP1A TSPO DCN CYB5R1 TMEM40 HEBP2 STRA6 UACA SH3BGRL3 DAPK3 CDH11 CCDC68 PPP1R12A WNT2 MEST SF3B4 CDK1 P2RX4 TNFAIP8 DDA1 TMEM45A PNPLA2 AAK1 TMEM37 WNT3A PMAIP1 BRD7 ITGB3BP MT2A CFAP20 PLPP3 HSPA5 SLC39A1 COL4A1 TMEM170A PRDX6 GSDME CCDC167 ATP6V1E1 GHITM EGFR ADI1 XAGE3 PIP4P1 TPGS2 ITGA1 GJA4 LURAP1L KRT18 PHF20 CCDC92 COMMD7 VTN CSE1L RAD23B ALDOA DPY30 ORMDL1 USP22 PRELID1 LTBP1 BEX4 CALD1 TAOK3 AK2 BCAT2 PYCR1 ST3GAL4 RBBP4 DSG2 SLC25A1 CACYBP UBE2H HSPD1 GPC3 CENPU UGP2 MRPL23 CFLAR COMT SYNGR1 TMEM97 HNRNPH3 CTHRC1 CKLF SLC19A3 RNPEP RERG RBP7 PRC1 GOLGA7 RMI2 ABT1 ERP29 HNRNPDL TRPV2 MGST3 NUDT4 RASL12 MYL12A CHCHD1 CFL1 LAMB2 PLAC9 CDK2AP2 ADAMTS1 CENPM DUSP9 TALDO1 PEBP1 LSM4 DAG1 SECISBP2L SLC2A4RG NUSAP1 RAD1 IGF2BP2 PITX1 PMM1 IL6ST NPL SFPQ MNAT1 COL6A1 GRINA HMGCS1 MAP3K13 ADIRF PCOLCE EIF4A2 CAPN1 SUZ12 MTHFD2 AGL TUBB POLR2H SKA2 EFNA1 DNAJB6 PAXX TMEM106C ABHD12 CD47 GDE1 NQO2 STOM AKR1B1 IKBIP PCDH18 CKS2 NSFL1C FRG1 PMVK YWHAH A2M ANP32B FMOD POMP HSBP1L1 ACAA1 MEF2C PLIN2 PRSS8 DYNC1I2 ATP6V1C2 EZR LIPG BTG3 CREB3L1 RAD21 NT5DC2 F5 GCHFR MATN2 NOTCH3 SAE1 CYB5B LSM3 SLBP TOMM34 GTSE1 ATIC MED16 CNDP2 PERP EGFL6 EMILIN1 PXMP2 PPP1R15A NONO RPSA MTUS1 NET1 SNRPG COX20 PSMC1 KPNA2 CITED2 NIBAN2 H2AZ2 ACOT7 ANP32E HNRNPA2B1 VASP GLTP POSTN NR2F1 PSMC3 FTH1 TMEM88 PIM1 MCM7 ECI2 PHLDA2 CCS RSRC1 ITGA9 SPC25 DIAPH3 WLS LDHB THY1 SIVA1 MAD2L2 PLA2G2A LGALS8 CCNDBP1 MRPS16 FOLR1 PON2 ITGA6 GPX3 UBE2A ZNF593 MRPS12 SKP2 CLN3 PDE4DIP VEZT LAMP2 HSD11B1 SMUG1 GSTO1 SINHCAF TMEM120A APP PTN KDELR3 BLCAP BUB3 SFRP1 PLXNB2 EGFLAM GNAI2 GPN3 FXYD1 SMIM30 CHORDC1 ITM2B CYP11A1 PSIP1 ORC6 TUSC3 MCRIP2 ZNF706 SLC29A1 IDH1 MZT2B TNFRSF1A ADRM1 IQGAP2 MFGE8 GPC4 ECRG4 CREG1 ENPP1 HNRNPD COLGALT1 PSMD14 SMC3 HMGA1 DRAM2 STXBP6 GGCT CLNS1A PTGDS TFDP1 FOXO4 PPA2 ANXA7 CRIP2 LY6E PNP AKR1A1 MRPL46 HNRNPF ITM2C SPPL2A ITIH5 AP1S1 PDLIM1 KLF4 NMRAL1 PBK COL5A3 SERINC3 ZWINT NINJ1 NUDT5 ACO2 ANGPTL2 ENSA MYOF BAZ1B MRPS11 NUDCD2 CDK7 VWA1 SH3BGRL SRPX SMC4 PDPN HAUS1 CKAP2 ZNG1A ISG15 C12orf75 LMCD1 HNRNPH1 HEXB HIF3A PPARG CLU MAT2A PTTG1IP MMAB CPPED1 PDCD4 TGM2 MAP1LC3A TINAGL1 F3 NR2F2 RRAGC TBX5 H2AX TGIF1 ARID5B ARRDC1 LRATD1 NAP1L4 NCOA3 VCAM1 TMEM141 AQP1 ACSS1 CORO1B STARD10 MGP FLNA GOLGB1 FAM111A MBNL3 GNB1 ARRDC3 TPRKB MID1IP1 ANAPC11 TCEAL9 UBALD1 CAMK2G CD59 PTPRD ARL6IP1 ADAMTSL4 MFAP4 PUM2 GCSH GJA5 CHMP4B PTMS TRAPPC6A TPD52 HNRNPA3 ADAMTS5 TECR BMP7 COL21A1 HMGN3 FAM3B VGLL1 STX7 SELENOM RPIA KRT7 CCDC3 PAMR1 LGALS3 CLIC1 PITX2 TBX2 SNRPA CADM1 PLD3 GNG11 IFT25 CCDC107 STING1 TM2D1 FIBIN CYBA RPA3 MRPL15 KCNJ8 ELAC2 PHIP TK1 PLA2G5 ZSWIM7 RSPO2 FUCA1 FADS1 RRM2 RANBP1 RPS21 CES1 PDGFRA CRYAB ALDH7A1 ANXA6 LPCAT3 EIF2AK1 AOPEP FBLN1 PTGES TPX2 LSR IGFBP7 CSF2RA OAZ2 SPC24 PGF ECHDC2 SRSF2 HEYL PCBP1 FNDC3A NCBP3 SQLE EIF1AY NUDT22 FEN1 BZW2 EIF3E TOMM40 LMNB1 PSMB6 ATP6V0D1 C1R KIF5B B4GALT1 MORC4 GUCY1B1 PPP1R14A GNAI1 LCMT1 GANAB SMYD2 TGFBR3 HELLS HSPB2 CCNA2 BOLA3 HMGB2 FOXS1 MYLIP OLFM2 OLFML3 FAM120AOS ID3 DDB1 ACAT2 HTRA3 IDH2 TRAF4 RASA1 ADAMTS18 STMN1 CCDC102B HSD17B2 ZDHHC12 AZIN1 SLC2A1 ERVW-1 CCDC47 EMC10 DDX39A GLRX5 MPP1 ACBD6 CBX5 ISCA1 NUDT1 FXYD3 MMP2 KRT8 HAPLN1 PLCB1 LGMN CCDC32 ILF2 WDR1 FHL2 HMGN2 SERPINE2 GATA3 PNRC1 MSMO1 CSRP1 RFC1 BIRC5 ZNF428 CCDC28A UBA2 ECHS1 CLSPN MAPK3 IGFBP3 TPPP3 H2AJ PPIA SH3GLB2 PLK2 SNRNP25 TNNT1 COX4I2 INTS6 HOOK2 IFITM2 RTN2 THOC7 ESAM CAVIN3 CEBPB SMIM19 LIMD2 SLC52A1 PPCS SEPTIN4 CENPN TYMS SEMA6A FABP5 SLC44A2 NUPR1 RHEB SEPTIN11 VAMP5 HSPA8 FOS MRPS26 FBN2 VMP1 MCAM TMEM160 SRSF10 RRM1 GABARAPL1 RAP1A PDIA5 UBAC1 CSF3R PTTG1 OLR1 PMP22 PYM1 SCAND1 FDPS RTL8B HCLS1 SQSTM1 EFHD1 S100A6 BIN1 FLT1 LYPLAL1 IGDCC3 UFD1 PDLIM5 MAZ NUDT21 PSMD11 SPAG9 COLEC10 BRD4 HARS1 CCDC28B ALDH9A1 PPP2R1A GOLM1 BAG2 TUBA1A CCNC JUN TDRP CLMP SEMA6D NHLRC3 UMPS HPRT1 CYSTM1 KCNK6 ACADVL PDIA6 AFG3L2 HSP90AA1 KPNB1 HSPB8 PLAC1 CYRIB CDH1 NELFCD ATP6V1B2 DEK TPST2 GJC1 GSTM3 BANF1 MVP EDNRB PKM SNX3 PARP1 ZFP36 TNNT2 CD82 BCAM AREG FDX1 CKS1B TIMP1 AVPI1 EDEM2 LAMA2 RNASEH2C APOC1 FERMT2 SLC26A2 PSMD4 DDIT4 ILK CTNNB1 CLIC4 CEP57 NICOL1 MIS18A TEX30 HSPE1 TRIAP1 DNMT1 CNTFR SPRY1 DUT SWAP70 STMP1 DLG5 PPIH CAV1 RUNX1T1 DDX5 ATF3 VAMP8 TLE1 PHGDH PDLIM3 UQCRC1 CDO1 TTC19 TUBG1 ACSF2 NCALD RCN3 PKP3 DERA PGK1 TOP2A HRAS DLX5 SNRPD1 F11R FAM89A IGF2BP3 TFPI HEXIM1 C1GALT1 HMG20B BBX LYPD3 NFIB VCF1 DYNLL1 SRA1 GALNT11 C1QBP NCSTN RAD51AP1 RPS12 COL6A3 HMGXB4 FIS1 H1-10 IFRD1 AHCY MYO1B HSD17B10 VPS36 CLDN4 LRRFIP1 ETHE1 SEC11C TMEM98 DSP JPT1 HSPB6 RPL6 COL1A1 GLRX ACTL6A NUCKS1 EBF1 PPA1 FAM120A SH3KBP1 RABL6 ETFA PLAAT3 SLC3A2 NFE2L2 SLC38A1 HINT2 PRDX1 NR1H2 VAV3 FH SLC22A11 CD248 PRDX2 CCNB1 FBL OARD1 LITAF TUBB4B DNAJC9 MARCKSL1 COL9A3 SIAH1 XAGE2 KANK1 WBP2 ATP1B3 DLK1 EIF5 CTNND1 ATP6AP2 OPN3 SLC2A8 CLIP1 TOR1AIP2 SCAMP2 LSM10 GINS2 PAPOLA MRPL4 MKI67 DSC2 SSBP3 FGL2 KRT23 PEG10 GNG2 PABPN1 TMPO MCM5 ASAH1 APOE TSTD1 NASP MLLT1 TUBB6 MCM3 FUOM ANKRD11 HSD17B12 SMARCA2 CTNNAL1 PRKDC MDFI MAP2K1 CLIC3 EIF6 CTSL SLC25A37 SDC2 RPL39L LMNB2 ENO1 TPM2 ANXA5 CCDC186 GBP1 CKAP4 CDKN3 SLC2A3 UTRN HSD17B1 IER3 OGN VDAC3 KATNBL1 APMAP CBR1 FARSA TSG101 SS18L2 EFEMP1 CLEC11A CEBPD ALAS1 TUBA1C TGFBI LAMA5 ARFIP2 EMP2 TKT HACD3 SELENBP1 MAGOHB CD24 P4HB PLTP BEX3 KCNS3 ETF1 ANXA3 FN3KRP NFYC CCT3 GATM LYPLA2 SNRPF ABRACL COL15A1 TCF21 MT1E RAB11A RBM3 PSMB4 ARPC1B GSTK1 COLEC11 CCND1 GSTA4 SMS LINGO1 ARF6 S1PR2 CMAS CNIH4 IFI16 SCAMP3 MAP4K4 TMED4 EPHB4 PPM1G AK3 DCXR CHD4 TPST1 ECH1 DHX9 UBE2T RARRES2 ERGIC3 HMGB3 RBMX GADD45B PXDN SELENOP CNN3 COX14 TRIM33 ITGB1 LUM GTF2I ISCU BTG1 FUS RAB31 ANXA4 SERPINF1 USP10 STIP1 PCLAF TPM1 CRISPLD2 TGFB1I1 BAZ1A CCT5 KRT19 WDR74 TXNIP MCL1 DYNLL2 ACTR1A RBM47 MPC2 SMC2 ANXA1 XPO1 YIPF6 PHLDA1 RTL8A KIF20B HMGB1 UBE2S E2F4 CTNNBL1 CHN1 FAM162B CALM1 MXRA8 TFAP2A FDFT1 UQCC2 CROT AGTR1 CPVL CCNB2 TMEM150A TFAP2C RPS16 PSMC5 DES ADGRG1 SSRP1 EXTL2 FKBP4 AURKB CALM3 MED15 GID8 TJP1 HAT1 REN OLFML2B AATF ISYNA1 RHOC ENPP2 SMTN NOTCH2 FUBP1 COX7A1 COXFA4L2 SVIL SMARCC1 TENM3 AP1M2 PDIA4 ANLN NSG1 MSI2 CALU CRABP2 CCNB1IP1 PEF1 HOMER1 SOD1 SPON2 KCNN4 CENPH LAMC3 CFL2 ARL2 SOCS3 GAS6 BCAR1 RNASEH2A BCL2L12 S100A13 DLC1 TMEM263 SMC1A ARL6IP5 PSMD7 MRPS15 PAGE4 UBE2C TSC22D1 SMARCA4 GALE SMIM12 RRAS KIF22 SH2D4A CBX1 ANP32A PAFAH1B3 S100A4 PDGFRB WEE1 TRIM28 SLC5A6 TMEM106B DUSP14 CALR CREM PAG1 PISD HNRNPR PAICS ARSI CD46 STXBP2 SEPTIN9 PRLR HP1BP3 RPL4 ARF4 PAIP2 LIN28B MYCBP BAMBI CYP2W1 NFE2L3 RNF26 YWHAB SMDT1 CD36 SRSF5 MSX2 PSMD1 PTMA NUFIP2 HNRNPAB FBLN5 BCL7C TUBA1B CCDC184 GMNN LIMA1 YPEL5 ERVH48-1 TFDP2 CLDN7 PA2G4 RNF7 CENPF ECI1 MYH9 COPS8 EMILIN2 FAM13A MOGS HNRNPU CD55 EXOSC8 MZT2A CCDC34 GUCY1A2 TCAF1 POP7 CDK16 S100P ADK KRAS SPINT1 SND1 RGS2 EMG1 SPTSSA SLC27A2 EPB41L3 TPR SRSF3 ARPC2 GAA HILPDA IL10RB SLC16A1 SLC43A2 JUNB GUCY1A1 DECR1 CTSB DIO3 H4C3 MAN1A1 IFITM3 TACC3 H2AZ1 HIGD1B EHD1 BCAP31 REEP4 COL4A2 SPINT2 BGN SH3YL1 PLOD2 HINT1 PKP2 CDCA3 RNF146 GGH EIF3L HOPX CENPW SLC25A5 C12orf57 CHMP4A DHFR VASN LHFPL6 DAB2 COX8A CAVIN2 GNAS FSCN1 TGFB3 TIMM10 FARP1 PRDX5 IDI1 PGP SLC19A1 PKIB COMMD4 LSM8 IMP4 YPEL3 BST2 IFI6 ATP5MG HADHB CASP4 INSL4 RND3 DST MFAP5 TLE4 ASS1 LYPLA1 EML4 MASP1 MANF GMFG RNASET2 KCNK3 ANGPTL4 GAPDH RBBP7 DYNC2I2 GLUL IFT57
